Paper: PMC7737162
Gene lists read by software from the paper's tables and supplementary files (Rummagene). Names were converted to human gene symbols, whatever the organism studied; row order is not kept.

Column: izaa075_suppl_supplementary_data_4.xlsx-N_R_UC-row_names
Caption: UC groups are shown in Fig. 4. Overrepresented pathways of genes (Table 2 and **Supplementary Data 4**)  Click here for additional data file
Genes (20): BCAN EFNB2 SPON1 GJB3 B3GNT3 CLTB MUC3A MUC17 GNE HYAL1 TUBB4B TUBA1C EPHA1 EPHA10 MUC5AC EFNA3 ADAMTSL5 CSPG4 MUC12 TUBA4A

Column: izaa075_suppl_supplementary_data_4.xlsx-N_R_UC-Statistics_on_expressed_genes_in_enriched_pathway_profiles
Caption: UC groups are shown in Fig. 4. Overrepresented pathways of genes (Table 2 and **Supplementary Data 4**)  Click here for additional data file
Genes (5): TLR3 TLR5 TLR6 LY96 TLR1
